Paper: PMC12538275
Source: Rummagene, which extracts columns of genes from supplementary tables. Genes are given as human symbols even where the study used another organism, and not in the table's order.

Column: QI-013-D5QI01546D-s001.pdf-0-S3
Genes (14): RPS13 RPS15 RPS16 RPS17 RPS18 RPS19 RPS20 RPS21 RPS23 RPS24 RPS25 RPS26 RPS27 RPS28
